Paper: PMC5070861
Source: Rummagene, which extracts columns of genes from supplementary tables. Genes are given as human symbols even where the study used another organism, and not in the table's order.

Column: pone.0164423.s005.xlsx-model_kidney_specific_genes-Human_Ortholog_Gene_Symbol
Caption: mice compared to age-matched controls (> 2-fold compared to age-matched controls, FDR adjusted p<0.05) (**S1 File**)  Microarray data results.Table A contains the results from microarray data analysis comparing the gene expression profiles from kidneys of pristane-SNF1 mice (14 weeks after treatment) vs untreated SNF1 mice and from kidneys of Adv-IFNα BWF1 mice (9 weeks after treatment) vs untreated BWF1 mice. Table B contains the results from microarray data analysis comparing gene expression profiles from whole blood of pristane-SNF1 mice (14 weeks after treatment) vs untreated SNF1 mice. Table C contains the analysis results from publicly available microarray data comparing glomeruli tissues from LN patients vs non-diseased subjects. Table D contains the mouse genes for which human ortholog genes were found in both mouse and human microarray platforms. Table E contains the list of genes differentially expressed in the disease kidneys that are either more specific of the pristane-SNF1 model or of the Adv-IFNα BWF1 model.(XLSX)  Click here for additional data file
Genes (814): AAMDC ABAT ABCA1 ABCB1 ABCC9 ABCG1 ABHD14A ABHD3 ABI3BP ACAA2 ACACA ACAD10 ACAP1 ACOX2 ACSL4 ACSM1 ACTA2 ACTN1 ADA ADAM12 ADAM19 ADAM23 ADAMTS1 ADAMTS2 ADAMTS5 ADAR ADCY7 ADCY9 ADGRE1 ADGRG2 ADGRG6 ADRA2B ADTRP AIF1 AIM2 AKR1B10 AKR7A2 ALAS2 ALB ALDH18A1 ALDH1A2 ALDH2 ALDH4A1 ALDH5A1 ALDH7A1 ALOX5AP ANKRD1 ANKRD6 ANTXR1 ANXA1 ANXA2 ANXA3 ANXA5 AP1S2 APAF1 APLP1 APOA1 APOA2 APOBEC1 APOBEC3B APOE APOM AQP4 ARHGAP11A ARHGAP15 ARHGDIB ARHGEF16 ARL4C ARMCX2 ARPC1B ARRB2 ASF1B ASNS ASPA ASPM ASS1 ATAD2 ATAD5 ATF3 ATP12A ATP4A ATP8B2 AXL AZGP1 B2M B4GALNT1 BAAT BASP1 BBOX1 BCKDHA BCKDHB BCL2A1 BCL2L13 BCL3 BGN BHMT BHMT2 BIRC3 BIRC5 BLTP2 BMP2 BMP7 BRCA1 BST2 BTK C1QA C1QB C1R C1S C2 C3 C3AR1 C5AR1 CA14 CACNB4 CADM1 CALB1 CAMK1D CAMK4 CASP1 CASP4 CASP7 CAT CBR1 CCDC82 CCDC88A CCKAR CCL13 CCL2 CCL5 CCL7 CCN1 CCN4 CCNA2 CCNB2 CCR2 CCR5 CCS CD14 CD151 CD2 CD244 CD300A CD300C CD38 CD3D CD3G CD40 CD44 CD47 CD48 CD53 CD68 CD69 CD72 CD74 CD83 CD84 CD86 CD93 CDA CDC20 CDC25C CDH11 CDK1 CDK6 CDKN1A CDT1 CEACAM1 CEBPD CELF2 CEP170 CEP55 CFH CFI CFP CH25H CHCHD7 CHKB CHRNA4 CHRNB1 CKAP4 CKS1B CLCF1 CLDN1 CLDN4 CLEC10A CLEC2D CLEC4A CLEC4E CLEC7A CLIC1 CLMN CLU CNP COL14A1 COL15A1 COL18A1 COL1A1 COL1A2 COL3A1 COL4A1 COL4A2 COL5A1 COL5A2 COL6A1 COL6A2 COL6A3 COL8A1 CORO1A CP CPE CPS1 CRYL1 CSF1 CSF2RA CSF2RB CSTB CTH CTSB CTSC CTSD CTSE CTSK CTSS CTSV CTSW CUBN CWH43 CX3CL1 CX3CR1 CXCL10 CXCL11 CXCL13 CXCL14 CXCL2 CXCL3 CXCL9 CXCR3 CYBB CYP1B1 CYP2D6 CYP4A22 CYP7B1 CYTH4 DAB1 DBF4 DBT DCK DCLK1 DCN DCXR DDAH1 DDIT4 DDX39A DDX60 DENND2A DHTKD1 DHX58 DIO1 DLG2 DNAJC12 DNAJC28 DNAJC6 DNASE1 DOCK10 DOCK2 DPYSL3 DSE DTL DTX4 DTYMK DUSP5 DUSP8 DUSP9 DUT DYM DYSF DZIP1 E2F2 E2F8 EDA2R EFHD2 EGR2 EIF2AK2 ELK3 ELL3 ELOVL6 EMILIN1 EMILIN2 EMP2 EMP3 ENC1 ENDOD1 EPPK1 ERAP1 ERI2 ESM1 ESRRG EVI2A EVI2B F2R F3 F5 FAM111A FAM114A1 FAM13A FBN1 FBN2 FCER1G FCGR2A FES FGA FGB FGD2 FGG FGL2 FGR FILIP1L FLNA FN1 FN3K FPR2 FRZB FST FSTL1 FUT9 FXYD5 FYB1 G0S2 G6PC1 GABPB1 GABRB3 GABRP GASK1B GATM GCHFR GDF3 GINS1 GJB1 GK GLA GLDC GLIPR1 GLO1 GLUL GNMT GOLM1 GPD1 GPR137B GPR171 GPR176 GSTA3 GSTK1 GSTM2 GSTZ1 GUCA2B GUCY1A1 GUSB GYS2 H2AC4 HAUS6 HAVCR1 HCK HDC HEBP2 HELLS HERC6 HERPUD1 HESX1 HGD HIVEP3 HLA-B HLA-C HLA-DMA HLA-DMB HLA-DOB HLA-DQA1 HLA-DQB1 HLA-DRA HLA-E HLA-F HMMR HMOX1 HNRNPA1 HPD HPGD HPGDS HSD11B1 HSD17B14 HSD3B2 HSPB1 HSPH1 ICAM1 ICOS ID1 ID4 IDI1 IER3 IER5 IFI35 IFI44 IFIH1 IFIT2 IFITM2 IFNGR2 IGFBP3 IGFBP5 IGSF6 IKZF1 IKZF3 IL18BP IL1B IL1RN IL27RA IL2RG IL33 IL36A IL36R IL7R INCENP INPP5D IQSEC2 IRAK3 IRF1 IRF4 IRF7 IRF8 IRF9 IRS1 ISG15 ISG20 ITGA4 ITGA5 ITGAX ITGB2 JCHAIN JPT1 KALRN KCNC4 KCNJ15 KHK KL KLF10 KLF15 KLF6 KLF9 KMO KRT18 KRT8 KYNU LAIR1 LAPTM5 LBP LCN2 LCP1 LCP2 LDLR LGALS1 LGALS3 LGALS3BP LGALS9 LHFPL6 LHX1 LIF LIG1 LIMCH1 LIMD2 LIN7A LITAF LMNB1 LONRF1 LOX LOXL2 LPIN1 LPXN LRAT LRIF1 LRP8 LSP1 LTBP2 LXN LY6E LY86 LYN MACROD1 MAD2L1 MAF MAN1C1 MAP3K7CL MAP4K4 MARCKS MARCKSL1 MBL2 MCCC1 MCM3 MCM4 MCM5 MCM6 MGLL MGP MICAL1 MIS18BP1 MKI67 MMP10 MMP2 MMUT MPST MPZL2 MRC1 MRC2 MRE11 MRPL57 MS4A6A MSN MSR1 MT1H MTHFD2 MTHFD2L MTTP MXRA7 MYC MYOF MZB1 NAAA NCAM1 NCAPG NCAPG2 NCF2 NCF4 NCKAP1L NDEL1 NDRG2 NDUFC1 NECTIN2 NECTIN3 NEIL3 NFKBIE NIBAN1 NID1 NIT2 NKG7 NMI NPC2 NPR3 NQO2 NR4A1 NR4A3 NREP NUDT21 NUPR1 NUSAP1 NXPE3 OAS1 OAS2 OAS3 OASL OFD1 OLFM4 OLFML3 OSMR OTULINL OXSM P2RX7 P2RY14 P2RY6 PAPSS2 PARP11 PARP12 PARPBP PAXIP1 PBK PBLD PCK1 PCLAF PDGFRB PDLIM4 PDZD2 PDZK1 PEA15 PGAM2 PGBD5 PHF11 PIEZO2 PIGR PIK3C2G PIK3CG PILRA PIP4K2A PLA2G7 PLAC8 PLBD1 PLCB1 PLEC PLEK PLK4 PLP2 PLTP PLXDC1 POLA1 PON3 POU2AF1 PPARA PPARGC1A PRC1 PRDX4 PRKAA2 PRKCB PRLR PRODH PROX1 PRR5L PRSS23 PSMB10 PSMB8 PSMB9 PSME1 PTBP3 PTGER4 PTPN22 PTPN6 PTPRC PTTG1 PVALB PXDN PXMP2 PXMP4 PYCARD RAB31 RAB32 RAC2 RAD50 RAD51 RAP2B RASSF4 RBM3 RBP1 RCN1 RELB RETSAT RGS1 RGS10 RGS16 RGS19 RGS4 RHCG RIGI RNASE3 RND1 RNF186 RNF8 RRM2 RSAD2 RTP4 RWDD3 S100A4 S100A6 S100A8 S100A9 S1PR2 SAMHD1 SAMSN1 SARDH SASH3 SCARB2 SCIN SCN7A SCRN3 SDC1 SEC62 SELENBP1 SELPLG SEMA3C SERBP1 SERINC3 SERPINA10 SERPINA3 SERPINA6 SERPINB6 SERPINB9 SERPINE2 SERPING1 SGK2 SH3BGRL3 SIAH2 SIGLEC8 SLA SLAMF7 SLC11A1 SLC12A1 SLC12A3 SLC13A2 SLC13A3 SLC15A3 SLC16A4 SLC16A7 SLC22A7 SLC25A12 SLC25A24 SLC25A42 SLC34A2 SLC39A6 SLC43A3 SLC4A1 SLC4A4 SLC5A12 SLC5A2 SLC5A3 SLC67A1 SLC6A4 SLC7A2 SLC8A1 SLC9A2 SLC9A8 SLCO4C1 SLFN12 SLPI SMAD5 SMARCA2 SMC2 SMC4 SMPDL3B SMS SNAP91 SNX10 SNX29 SOCS2 SOCS3 SOX4 SPIDR SPN SPON1 SPP1 SPSB1 SPTLC2 SRR ST8SIA4 STAP1 STAT1 STAT2 STAT3 STK10 STK17B STK32B STX11 STX1A SULF1 SYK SYN2 SYPL1 TACC3 TACSTD2 TAGLN TAGLN2 TAP1 TEF TENT5A TENT5C TFRC TGFBR2 THBS1 THBS2 THEMIS2 THY1 TIMP1 TIMP2 TLR1 TLR2 TLR4 TLR7 TM6SF1 TMEM255A TMEM45A TNC TNFAIP3 TNFRSF12A TNFRSF1B TNS1 TOP2A TOR3A TPBG TPX2 TRAFD1 TRIM21 TRIM5 TRPM6 TSC22D1 TUBA1A TUBB TUBB2A TUBB6 TYROBP UBA7 UBE2L6 UBE3A UCP2 UGT2B15 UNC5C UPB1 USP18 VASP VAV1 VCAM1 VGLL3 VIM VLDLR VOPP1 VSTM4 XAF1 XDH ZBP1 ZC3HAV1 ZNF14 ZWILCH
